Source: Rummagene, which extracts columns of genes from supplementary tables. Genes are given as human symbols even where the study used another organism, and not in the table's order.

Genes (14): ANGPTL2, COL3A1, DLK1, FABP3, FABP4, FN1, GJA1, GPX3, LGMN, PDGFRB, SFRP4, SPARC, THBS1, TTR
Column: Table_2.DOCX-0-Gene
Caption: Supplementary Table **S5**  Click here for additional data file

Genes (401): AACS, ABCA1, ABCA10, ABCA6, ABHD17C, ABHD4, ACAT2, ACKR3, ACLY, ACSL4, ACSM1, ACSS2, ACSS3, ACTA2, ACTG2, ADAMTS5, ADIPOQ, ADK, ADM, AIF1L, AKAP12, ALDH1A1, ALDH2, AMDHD2, ANGPTL2, ANGPTL4, ANGPTL5, ANKRD1, ANPEP, ANTXR2, ANXA1, ANXA8L1, AOX1, APOD, APOE, ARHGAP22, ARL3, ARRDC4, ASAH1, ASPN, ATP5IF1, ATP6V1B2, B4GALT5, BGN, BICC1, BNIP3, C1QTNF3, C1R, C1S, C2, CA13, CALM2, CARHSP1, CAV1, CAV2, CCDC3, CCL2, CCL26, CCN1, CCN2, CCN5, CCND1, CCND2, CD276, CD302, CD36, CD44, CD55, CDKN2B, CEMIP, CFB, CHI3L1, CLEC3B, CLU, CMTM3, CNN2, COL11A1, COL12A1, COL1A1, COL1A2, COL3A1, COL5A1, COL5A2, COL6A6, COL8A1, COLEC12, COPZ2, COXFA4L2, CPT1A, CPT2, CRABP2, CRIP1, CRLF1, CROT, CRYAB, CRYL1, CSF1, CSRP2, CSTB, CTHRC1, CTSA, CTSB, CTSZ, CXCL12, CXCL6, CYBRD1, CYGB, CYP1B1, CYP3A4, CYP3A5, DBN1, DCN, DDC, DDIT4, DECR2, DGAT2, DHCR24, DHCR7, DHRS3, DKK3, DMRT2, DPYSL2, DPYSL3, DST, EBP, ECM1, EDEM2, EDIL3, EFHD2, ELN, ELOVL6, ENPP1, EPAS1, ERO1A, ETV4, FABP3, FABP4, FABP5, FABP7, FADS1, FADS2, FAM3C, FASN, FBLN1, FDFT1, FDPS, FERMT2, FGFR1, FKBP5, FKBP7, FLRT2, FMOD, FN1, FSTL1, FXYD1, G0S2, GADD45A, GAPDH, GBA1, GCLM, GCNT4, GGTA1, GJA1, GLIPR1, GLT8D2, GNPTAB, GNS, GPNMB, GPX3, GPX8, GREM1, GXYLT2, H1-2, HECTD1, HIF1A, HK1, HMGCR, HMGCS1, HSD11B1, HSP90B1, HSPA5, HSPB8, ID1, ID2, ID3, IDI1, IER2, IFI6, IFITM1, IFITM3, IGF2R, IGFBP3, IGFBP4, IGFBP5, IGFBP6, IGFBP7, IL18, IL18R1, IL6, INSIG1, ITGA1, ITGA5, ITGB3, ITGBL1, KCNE4, LAMA4, LBH, LDHA, LDLR, LGALS3, LGMN, LIPG, LMAN1, LMCD1, LOX, LOXL2, LOXL4, LPIN1, LPL, LRRN4CL, LSS, LTBP2, LUM, M6PR, MAFB, MASP1, MEOX1, MFGE8, MGP, MGST1, MGST3, MIF, MLLT11, MMP1, MMP14, MPZL1, MRPL33, MRPS6, MSMO1, MT1A, MT1E, MT2A, MVD, MVK, MXRA8, MYL9, MYO1D, NCALD, NDRG1, NSDHL, NUDT4, NUPR1, NXN, OAF, OCIAD2, OGN, OLFML1, OLFML3, ORAI3, OXCT1, P4HA1, P4HA3, PALLD, PCK2, PCLAF, PCOLCE, PCYT2, PDE5A, PDGFRB, PDPN, PDZRN3, PEPD, PERP, PGK1, PGM2, PHYH, PIK3IP1, PIN4, PIR, PKDCC, PLAC9, PLAT, PLAUR, PLD3, PLIN1, PLOD2, PLPP1, PMEL, PMP22, PODN, POR, POSTN, PRDX4, PROCR, PROS1, PRRG1, PRSS23, PRUNE2, PTGDS, PTGFR, PTN, PXDN, QSOX1, RAB3IL1, RABAC1, RARRES1, RBP1, RCAN1, RCN3, RENBP, RFLNB, RFTN1, RNASET2, RNF125, RPL12, RPN2, S100A12, S100A13, S100A8, S100A9, S100B, S100G, SASH1, SC5D, SCARA5, SCARB2, SCD, SCG2, SCPEP1, SDC2, SDC4, SDCBP, SEC23A, SELENOM, SELENOP, SELENOW, SEMA3C, SERINC1, SERPINE1, SERPINF1, SERPING1, SERPINH1, SFRP1, SFRP4, SGSH, SH3BGRL, SH3PXD2B, SLC25A1, SLC26A2, SLC29A1, SLC31A2, SLC43A2, SMOC1, SNX9, SOD2, SPARC, SPC24, SPON1, SPRY1, SPTBN1, SQLE, SREBF1, SRPX, ST6GALNAC4, STAT1, STK10, TAGLN, TBC1D2B, TGFBR2, THBS1, THRSP, THY1, TIMP1, TIMP3, TLE5, TM7SF2, TMEM119, TMEM45A, TMEM97, TNC, TNFRSF10A, TNFSF18, TPM1, TPPP3, TRAF7, TSC22D1, TSPAN12, TSPAN13, TSTD1, TTR, TXNIP, UCHL1, UGCG, UHRF2, VCAM1, VWA5A, WFDC1, WSB1, XDH, XPNPEP2, ZFP36L2
Column: Table_1.XLSX-The_list_of_DEGs-The_list_of_DEGs
Caption: Supplementary Table **S1**  Click here for additional data file

Paper: PMC6200853
